Paper: PMC12155935
Source: Rummagene, which extracts columns of genes from supplementary tables. Genes are given as human symbols even where the study used another organism, and not in the table's order.

Column: materials-18-02439.nxml-Table_2-Group_Number
Genes (6): BAG6, C6orf47, CLIC1, GPANK1, MSH5, PRB3
